Paper: PMC11439655
Source: Rummagene, which extracts columns of genes from supplementary tables. Genes are given as human symbols even where the study used another organism, and not in the table's order.

Column: fendo-15-1449668.nxml-Table_1-Protein; DataSheet2.xlsx-Sheet6-Table_S5_Druggability_of_proteins_potentially_causally_associated_with_breast_cancer
Genes (10): ULK3 DNPH1 CPNE1 CASP8 BTN2A1 TNXB TNFRSF9 PARK7 RIGI TLR1

Column: DataSheet2.xlsx-Sheet4-Unnamed_21
Genes (2357): THPO VIT MANBA IL1RN LECT2 GMFG PMS1 SAT2 NT5C3A NPC2 TOR1AIP1 CD200R1 SDCCAG8 FGG COLGALT1 CA2 PTGR1 GATD3 OXCT1 ANKMY2 CCN2 FOXO3 CINP BPIFB2 MEP1B RPS6KA1 UAP1 NSFL1C GKN2 NOTUM CANT1 SLITRK3 TCTN3 CLPS TAPBP HSPA1A DCLK1 PNLIPRP1 AHNAK2 GP6 CA12 ARSA TGFBR2 S100A12 HS3ST3B1 RAB1A COL28A1 CD177 EREG CPB1 SELP SEMA6C TLR3 FCGR2B SAR1A SORCS2 ROR1 CNPY3 TNFRSF10B DPP6 CBL SRPX DUT HTRA1 PROC FAM171B FASLG FER ARHGEF25 SIRT2 FAIM IGSF8 RTN4R RNASE10 GIPC3 PBLD PSAPL1 VEGFB CCL20 PDXK C1QL2 USP28 TLE5 INPP5B LCN2 EDAR NHEJ1 CNTN1 EXTL1 PI16 SCLY WWP2 AKR1A1 PILRA TNFAIP3 PLCG1 IGFBP6 BMP7 ECI1 SSC5D DLL4 TG B4GALT2 B4GALT7 VIM TACSTD2 CHAD MAX TIMP1 ACVRL1 NCAM2 CHAC2 LAP3 CCL26 TIE1 CPB2 SERPINF2 SIGLEC9 TCEA2 ACYP1 PDGFRL SRA1 ACP5 SNCA CD58 CLEC5A HBQ1 GRP MYO9B NAPG MTRF1L PLSCR3 LAIR2 IL2RB IST1 ENGASE SEPTIN9 NT5C2 ANGPTL1 CLEC10A INHBB PYGL ANKRD54 ARB2A CLEC14A AKR1C3 GCHFR RBKS CEACAM5 TIPE2 ANGPT1 AK1 EGFLAM RPE NT5DC3 PBK LY75 PYDC1 ICAM4 SLAMF8 SMOC1 TBCA SPOCK1 PRRT3 PRR4 FGR CDH17 AKR7L C2 SLAMF7 TPST2 TP53 CWC15 SERPINF1 ADH1C VEGFC HDGF PTPRU VPS4B TCN1 APOBR MYOC CPA4 PPP2R5A TESC ST6GAL1 PTPN9 ATXN3 PRND YJU2 MMP9 A4GALT EHBP1 CEACAM1 TNFAIP6 CLEC6A RGMB S100A2 NOTCH2 IL15RA F11 NPL IGLL1 ENSA SIGLEC12 MST1 HS6ST1 CPQ RABEPK POFUT1 PRKCA TREH TFRC ZFYVE19 CD99L2 PAM CLN5 TNXB TBC1D23 TEK TIMP2 SPOCK3 C1QA IL17B PDZD2 CA5A DNAJA4 LGALS4 MXRA8 TNFRSF11B PTPRM DNAJB14 MTSS1 REEP4 TSG101 GSS SPOCK2 GFRAL NCR3LG1 SNX1 GOLGA3 PLXDC2 TMPRSS11D IL33R VSTM1 IL12B OCLN HEXB ITIH2 KLK14 LRRC32 HLA-DQA2 NBL1 GNAS DCBLD2 TGFBI ASRGL1 YES1 FAM177A1 RAB6B CCL5 MLN NRP2 RTP4 ADAMTS15 SOD2 IL17D GFAP SAA1 CXCL14 B3GNT7 FN1 CXCL9 NID1 HYAL1 CES3 ADAMTS8 FOXO1 LGALS2 LRCH4 KYAT1 CEP152 MAPK8 QSOX2 FXYD5 KPNA6 DUSP29 LUM GRAP2 IL2RA CDH1 MYOM3 PIK3IP1 PENK HDHD3 CSNK2B PRTN3 IL34 ENPEP PAG1 ARFIP1 PGLYRP4 TRIM40 PKP2 SH2B3 LGALS8 CR1 TRIM3 ERI1 SELE SERPINB9 PRSS2 SERPING1 ANXA11 LGMN LCN1 KIR3DL2 ARHGEF5 GLT8D2 CFI IGFLR1 CD22 NUDT5 HYOU1 HNMT ARHGEF10 PLAU ATRAID MAPK12 CMC1 ACOX1 CHMP1A CELA3A NFATC1 ELANE KNG1 SEMA4A RASSF2 ICAM3 FUT3 SERPINA1 FCAMR TNFSF12 VEGFA BMP10 SHPK CHGA CTRL FKBP1B LCAT TLR1 KLK10 EFNB2 TNFRSF1B FCRL3 APEX1 ETFA RBP7 CENPF MASP1 OLFM4 CPXM2 TNIP1 LILRA4 ATRN TGM2 KLC1 PLEKHO1 C8B EPHA10 KLK15 S100G MTUS1 CTSD ATF6B PTPRN2 EIF5 SLC4A1 SFTPB NUDT2 SERPINB13 MMAB DBH MIF MUC13 MYOM2 GPCPD1 NT5E CLSTN1 CST4 C3 PLTP ELOA ITGA5 LYPD8 SCP2 GCKR INHBC CHRD EDA ACRBP MGAT1 TIGAR IL1R2 ERN1 FDX1 SCO2 BCAN TPST1 C4BPB GGT5 MYZAP S100A14 IGDCC4 LEP NTF3 NHERF2 SIRPG CD74 CCL22 GAA C2orf69 LRP10 HP PEAR1 FGF23 CFP CLEC1B TNFRSF21 UGDH AMOTL2 PGP KIAA1549L ENPP2 ESM1 ALKBH3 CIAPIN1 GPA33 PXDN FSHB NDST1 NEXN PZP EHD3 PFKM SKAP1 VASH1 PTHLH F5 MAN1C1 IGF2R RAB31 PCBD1 ADGRD1 XPNPEP2 RALB CD164 UNC5B SIGLEC1 LACRT CCDC50 PPT1 CYB5A TNFRSF13B PLA2G1B CSF1 BLMH STX7 LCT PDCD5 LRRC15 COL6A3 CLIP2 CCL25 CRELD2 KYNU COL1A1 SESTD1 GALNT10 APOA5 DYNLL2 IL18R1 EPPK1 LIF TNFRSF14 GFER GSTM1 WASHC3 GSTT2B SLITRK5 PSG3 CLSTN3 SNX9 SCUBE1 MPO SPON2 PCSK7 COL18A1 CDHR5 NTM TRIM25 SPINK1 MAN1A2 GZMA PDGFC ENO3 PPME1 RAB21 PARK7 PCSK9 SBDS PDGFD CES1 PLXND1 GSTM4 PLEKHA7 ADA PXDNL MERTK KIAA0319 COL4A1 WFIKKN2 PLCG2 EDIL3 EPHA5 CD109 BTC MITD1 HEXIM2 BOC C1QTNF9 FETUB DSG4 NPHS1 SERPINE2 PDIA5 ASAH2 PAPPA STARD5 VWF FABP6 CCL3 KLK1 DHX58 LTF PFKFB2 MPHOSPH8 NAPRT KLRK1 GSTP1 SIRPA EFNA1 XG LDHB PLEK CA11 VWA1 DBN1 ITGBL1 KCNAB2 ANGPTL3 KEL NRCAM PLAUR MTHFS MSR1 IL17RD ENPP7 POFUT3 AKR1C4 RIDA GNMT OXT PF4V1 IFNGR1 CCL21 BTD CASP3 LIFR LILRA6 IL19 CTSS DLK2 TF PPP1R14A VSTM2L CDH5 UNC5C ADAMTS1 CD59 KL ACE ING1 AOC1 SPAG1 PTK7 PODXL PRG2 SH3BGRL2 CR2 ERAP1 NME2 AGT ALPG MMUT SPINK8 CALCB RPL14 IQGAP2 ANXA1 CSF2RB ADAM22 ANXA10 ANGPTL4 CPLX1 SPP1 TMPRSS5 IGFBP7 FARSA ERBB2 CCL15 PRAP1 GP1BA F10 COL10A1 CCL24 FUT1 PRTG SNX15 NID2 NMRAL1 FCN1 ENTR1 ANTXR2 FAM151A IL6ST IL12RB1 PLOD2 ENPP6 HS6ST2 C1QTNF1 CPTP SIL1 CEP20 GLO1 ARSB PXN CRABP2 METAP1 GLCE FUCA1 TMPRSS15 HAPLN1 CEP85 SERPINA10 CYRIB OLFM2 TMEM132A SEMA3G INSL4 DDT JPT2 MMP7 KLK8 ACE2 MUC16 PROK1 SEZ6 PSG7 PEBP1 CXCL1 GHR LPA SSC4D NUCB1 UXS1 CBR3 MRE11 SH3GLB2 PPID KIR2DS2 SFTPD ALDH1A1 PSG5 SDF2L1 A2ML1 PLA2G2A OMG NRP1 KLK6 PRSS3 C2CD2L TNFRSF19 VARS1 RCN1 PPP1R14D EGFR S100A6 SRP14 CST2 GSTO1 RLN2 M6PR ADIPOQ NT5C3B MEGF10 C6orf58 ADGRG1 NPW BLVRA BGN VAMP5 BACC1 CYTL1 MAPK13 RTN4IP1 CRHBP CFHR5 TNFRSF11A GSN CADM1 ESS2 FUOM BPNT2 HPGDS CST1 LGALS9 C1orf198 NCR1 SHBG SLITRK4 SHISA5 GNPTG PTPN7 FRZB PON1 GC MYORG OTOA NUB1 INPP5D PPL KLK7 PRTFDC1 PRSS22 CRISP3 VNN2 RELT HTATIP2 ZYX PLXNB2 LIPN LGALSL CNTN5 ST6GALNAC6 CPN2 RNASE3 WFDC1 USP8 EVA1C CD207 PNLIPRP2 CDHR1 SEMA3F IFNAR1 PER3 NCS1 GCA COL6A2 TMEM106A PILRB AFP CFHR3 SUSD2 PPCS CHST15 DDI2 AGXT C1R CD209 ART4 PEPD CNPY4 IL6R LBP CCL16 TPSAB1 CPZ PRDX6 TSPYL1 GMPR LTA ESD CA3 TMEM132D FABP9 CTSE COMP APOB BDNF DBI SERPINB4 LRRC4B EIF1AD GSTZ1 PCDH7 F2R LRIG3 AMY2A CLGN LMAN2L MDGA1 ITGB2 KIR2DL4 DSG2 CD160 EMILIN3 LUZP2 MIA SLITRK2 DKK3 CHIT1 FGFR3 CCL27 MCEMP1 CFL2 C8G SETMAR TNFSF13B LCN15 DDX19A GRN DKKL1 GNLY IGSF9 F8 ENPP5 CD40 KLKB1 CC2D1A PADI4 FADD ADAMTS13 MGP AKR7A2 BCHE CD83 SPINT3 TYRO3 CEACAM8 GPR15LG MOCS2 GP5 ACHE TSPAN15 GGCT MICA MPI REG4 MBL2 ECHDC3 FAS LSP1 PRCP CD300A PNKP CEP43 CLIC5 SERPINA12 FOLH1 CCL3L1 AHSG NMRK1 HPSE DXO MGMT NFASC CDH23 AIF1L SNAP25 CRISP2 ADAMTSL1 KLB REG1B LATS1 WARS1 A2M THBS3 SUMO3 PMM2 ADA2 CTBS BLNK CFD KITLG SCGN GHRL CCL28 CHI3L1 PAMR1 CNP DLL1 BAG3 HSPA2 VASN NAGK PACS2 TNFRSF12A ZP3 AOC2 PDE5A CASS4 AMY1A FBN2 CCN5 THBS2 SLPI IGFBP5 ASAH1 RNF149 FAM3B TNFRSF4 DPP10 CD27 F7 PCDH10 NECTIN2 SCAMP3 AIF1 NPTX1 NQO1 FBLN1 GGH RNASEH2A RP2 ACAN BPI A4GNT GZMM F9 CIT CBLN4 BPIFB1 CARHSP1 MATN2 AZGP1 LZTFL1 TTR GRAMD1C HOMER2 GIP SIGLEC6 RBP5 ELN CEACAM20 CCL7 ARRB1 SNX8 NPTX2 CAMKK1 CD163 GRPEL1 FGFBP1 CCL19 TSC22D1 STAMBPL1 THY1 ROBO2 RARRES1 ENDOU PHACTR2 ANKRD27 ISG15 SIAE ICAM1 GALNT3 PALM2AKAP2 PGLS CLEC4M MFAP2 LYAR PSCA FCGR3A FH PRSS57 C1S AMY2B ZBTB16 TEX101 HGF MDK GRK5 FKBP2 MATN4 GBP1 GAS1 C4BPA PKN3 WFIKKN1 ECH1 MEGF11 KLRB1 DDC ASF1A VSIG2 PTGDS DNER PDGFRA KRT20 RBP4 HIP1R APOH WIF1 TIMP3 SORT1 CTSB STAB2 FCRL6 FCAR FBP1 CCDC80 TAC1 CFHR1 IMMT MAP4K5 CD5 SERPINB5 FGFR1 CCN3 LY9 CTSO ITGA6 REG1A TPSD1 FAM13A ORM1 TARBP2 WFDC12 RBPMS2 PRXL2A NUDT16 SVEP1 SELENOW TNN STIM1 LDHA DNAJB4 MANF NPPB TNFSF11 TGFBR3 CPXM1 TNFSF15 CRYGD TMEM132B CPM IL5RA FGFBP3 CFH CLEC3B SOST KCTD5 CSF1R OTC CPA1 PPIC L1CAM OGN SERPINA4 NDRG3 VSIG10 GALNT13 GLTPD2 CGREF1 MAVS BTN3A3 HSDL2 ACAT2 CASP8 ICAM5 LILRA2 FCRLB CD164L2 KRT5 GBP2 TPK1 TPI1 LYVE1 EIF2AK2 LY6D STAT6 LAMB1 SERPINA11 SCT HDHD2 NADK MSMP CST5 SIGLEC7 HAVCR2 CFHR4 TNFRSF10A KLK3 COMMD1 FBLN2 SNX18 SGSH CYB5D2 LANCL1 COL15A1 OSTN EPHB1 CRELD1 GPX7 TYRP1 NUDT12 SERPINA9 MTHFD2 DKK1 GGACT PDZK1 EZR ANXA4 UCMA ADAMTSL2 FSTL4 NIT2 SMAD1 CTSZ GIPC2 CD40LG NMT2 YOD1 PECR CBLN1 KIR2DS4 CDNF DAPK2 TAGLN ALDOC DHRS4L2 EVL IFNGR2 ECI2 HSPG2 ARF4 PRSS53 GASK1A IL36A CCDC126 INSL3 TK1 CDA VCAM1 ISM1 MPPED2 NTRK3 CHST9 CDC27 BAIAP2 ATG4A CKAP4 PCOLCE CEACAM19 DPY30 SPRED2 NOS3 AXL CNTN4 MEGF9 PROCR PSMB4 REG3A RARRES2 PON3 TP53I3 CELSR2 CAPN2 MUC2 TNFRSF6B HGFAC THBD TREM1 IGSF21 ADAM8 MINPP1 CD14 PCYOX1 FAM3C AGER C1GALT1C1 CRH ST3GAL1 LYZL2 GYS1 ITPKA UST NTN4 CXCL11 HDGFL3 HPCAL1 SERPINH1 IGFBPL1 GSTM3 SAMD9L MYBPC2 DNAJB1 CD48 CCN1 SAA2 SORBS1 COMT SYAP1 SEMA7A SH3BP2 DPP4 SDC1 CD226 FCER2 CREG1 CD72 ADAMTS16 LARGE1 DLK1 RRM1 IVD CCL13 IFNL1 DPEP1 PTEN CEP112 ADH1B DCN DNPEP LONP1 TFF2 CA9 NDE1 ATP5IF1 APMAP RAB22A PIK3AP1 CD36 GALNT5 NRTN PRSS8 SPHK1 ANGPT2 TSSC4 GCLM CAT GRIK2 SUGP1 CXCL8 CRTAC1 VMO1 CLINT1 ROBO1 GPR37 MARK3 TNFRSF8 EBAG9 PLB1 CCL8 DSG3 NANS STX8 QPCT PHLDB1 SNUPN PKDCC KLRD1 STAT2 RTBDN MXRA7 FJX1 CEACAM6 HDDC2 CCL4L1 CXCL13 CNDP1 NCF2 MAPK9 UROS XRCC4 NMI CBR1 PALM SIGLEC10 ZBP1 RSPO3 SEL1L MILR1 EPHB6 IDUA ITPA DARS2 FCGR3B APOF SPARCL1 B3GNT8 MYDGF ISLR2 TBCB EPHB4 AKR7A3 PGM2 PTGES2 C1QC GZMK MARCO NAXE NCAN RET BCAM POR CSF3 RANBP1 IL36G MDH1 TIGIT CD33 SH2D1A CHCHD10 LILRB4 TRIM58 ARHGAP25 SERPINI2 GZMH VCAN CCER2 CRACR2A CEACAM21 GLRX3 CD34 AGRP JAM3 EIF2AK3 TIMM10 FOXJ3 USP15 CD69 CLEC12A HEBP1 DCTPP1 CCN4 NOMO1 EFNA3 ALDH3B1 PSME1 INSL5 IGFBP1 ALPP CLEC4G G6PD CDKN1A COQ7 BCL2L15 DNPH1 VTA1 CTSC DDAH1 TSPAN8 CTSH SUSD4 IGFBP2 MSMB FAH ZPR1 CHL1 TREML2 GLA LAYN ATXN10 HMOX1 CLEC7A TRIM5 SPON1 APOL1 BPHL PPCDC BST1 MANEA ITIH3 UBASH3B ESAM RECK SULT2A1 HSP90B1 TXNDC15 TFPI RBP1 CRAT LRP4 VAMP8 ODAM CHRDL2 FCRL4 VEGFD OSMR RBP2 LAMA4 ASGR2 GIT1 FCMR TNFRSF1A VTI1A KIFBP RNASET2 CST6 APLP2 LRRN1 PSG4 VSNL1 GALNT16 CXCL16 MSRA SPINT2 LILRB2 CCL11 SNCG ADAMTS4 TLR4 CCM2 KREMEN1 DSCAM CASP10 RBM17 CD6 CADM3 SERPINA5 FLT3 RIGI TNFSF8 SCARB2 SERPINB8 IL13RA1 SECTM1 CSF2 POSTN CNN1 MAN2B2 PON2 VSIG10L CD7 F13B PPM1F LEFTY2 PTPRB ENTPD5 PCDH17 HNRNPAB QPCTL LRPAP1 CROT ARL2BP CSRP1 SCARA5 NUCB2 FLRT3 SMPDL3A PDCD1LG2 OBP2B NFKBIE PDIA4 MEPE ZG16B REN IDI2 CDSN PKLR CHKB HMOX2 ASL LRRFIP1 GLRX CD79B ROR2 MCF2L PLXNC1 LILRA5 CA6 PPA1 LSAMP MTIF3 PRKG1 BDH2 OAF SDHB PGLYRP1 DIPK2B GART FGF21 GZMB IGF1R CMPK1 DCTD BRSK2 APBB1IP FABP5 ITIH5 LDLRAP1 SFTPA1 PARP1 CASP1 PCDHB15 CRYZ FABP1 DOK2 SUMF2 TXNDC9 KRT19 POLM KDR PM20D1 SAA4 C1QTNF3 NPTXR CLSTN2 C5 CELA2A SERPINI1 AGRN PTPRC TXNL4B IGBP1 GPRC5C TXNDC5 CST7 FAM234B ART5 SULT1A3 UMOD CEMIP2 STAT3 CHGB NPPA CA1 TNR GIMAP7 TGFA METTL24 CILP CHST12 ERBB4 CD200 ATP1B2 OLR1 CMBL ITIH4 CD8A SIRPB1 HDGFL2 PTPRS TTL MAMDC2 GLB1 MRC1 LPL CLEC4A ADI1 MX1 NFU1 AP2A2 PGLYRP2 NOG CDH2 AOC3 TAFA5 VWA2 PF4 FCGR2A SPINT1 CD274 ANXA5 CALCOCO2 SCGB3A2 PVALB MELTF TFF1 SHMT1 HSPA1L PSAP DEFB1 CRTAM MICB CAMP ANGPTL2 IL4R CPVL PRDX1 ANG CEBPB HAGH CHI3L2 DNAJB6 COL9A1 IFIT3 LGALS3BP LOXL3 SEMA5A TPPP3 LYPLAL1 TPMT PLD3 SPINK2 AGR2 APCS ADAMTSL5 GATM BSG IL1R1 PLA2G12B ITGA2 SERPINB1 NUDCD3 IL10 APOC3 LRTM2 ITGAV SAXO6 LAMP2 MCEE IFI30 TOP2B AFM FIS1 CD302 PLA2G15 SARS2 PAEP FUT8 DTD2 CDON ISOC1 PLG NAGPA SCGB1A1 DEFA5 FGFBP2 CST3 NAAA TEC RNPEP MMP1 CDCP1 THYN1 SLC39A5 CA8 SH3BP1 TIMD4 TPSB2 MGAT2 TNFSF10 UPP1 SPINK6 TGM3 S100A13 CCL14 LINGO1 FBLN5 TPP1 APOM IL27RA TNFRSF9 B3GNT2 SCARF2 RGMA IL17C PNP CEP170 KIRREL2 PVR TCL1A SERPINA3 LAMP3 FCN2 HLA-E TLR2 EPHB2 CTRB1 CCL17 PTN PCNP PSMD9 SPINK4 RABGAP1L SLITRK6 LILRB3 PIGR LEAP2 VAV1 FOLR2 CCNH WFDC2 GAL SPTLC1 ADAM12 TBCE MMP2 LGALS1 GNPDA1 FLRT2 PATE4 RNASE1 PADI2 ITGA11 S100A11 COL2A1 APOL3 ST3GAL6 TNFRSF17 COL11A2 AXIN1 CCL18 MFGE8 PLA2R1 TCN2 APOE AMN IGLON5 S100A4 DNAJB12 IL18 CD5L HSPB1 MTHFSD PLCB2 ACP1 COL6A1 CD2 LAG3 SEMA3C CRIP2 APOBEC3G LTBP3 NUMB TREM2 GSTA1 CXCL10 MMP19 HADH SCRN1 ADH1A RSPO1 MAP2 DGCR6 CACYBP POGLUT3 APOA2 SMAP1 IL18BP SELPLG PROK2 DLG3 TYMP HSBP1 ST8SIA1 COL5A1 ADAM15 MAGI2 SLMAP OSCAR ACAA1 CD80 PGM1 RNASE6 CD2AP APOA1 ERMAP NHERF1 ITGB7 MET ACADVL SYK ARG1 DTD1 KLK12 ACADM DCXR ABLIM3 GDNF MFAP4 SRGN PCSK1 IMPA1 GPNMB DNAJC17 ICOSLG FCRL2 HMBS SEZ6L NCR3 AAMDC CLEC11A FAM3D ULK3 FES DPEP2 ANPEP CETN3 TST HAVCR1 MMP8 CDH6 DNMBP H6PD AKT3 RGS18 PLXDC1 GGPS1 THSD1 EBI3 BOLA1 CXADR CBS CYB5R2 CPOX HHIP PIR BTN2A1 FSTL3 ROBO4 TAPBPL ALAD BIN1 CSF3R CLMP TIMP4 VWC2 ITPR1 BCAT1 TES PCDH9 GAS6 GSR PGA4 OMP CTRC HCLS1 CRYBB1 LRRC38 SEPSECS ABO APOC1 CLEC4C SMPD1 LCP1 IFNLR1 DRAXIN HSPA13 APOA4 ADH5 BTN3A2 MSLN LGR4 NQO2 FNTA ADGRB3 REG3G C7 PDLIM1 IL10RA ITM2A PLA2G4A MPG TFF3 QSOX1 RAD1 IL1RAP ENG AREG ADGRE1 FABP2 RRM2 C9 DEFB104A DKK4 EFEMP1 SMOC2 GSTT1 FUT5 GMPR2 CNTN2 SCUBE3 DPT CD46 POF1B APOD FAP PTGFRN SNPH NPNT ADSS1 SCGB3A1 TNFAIP8 CHMP6 GGT1 IL22 LILRB1 IGFBP4 IL32 CTRB2 HLA-DRA CRYZL1 B3GLCT TWF2 PDCD6 ECM1 SNED1 LAMC2 RAB11FIP3 NFKB1 PSMG4 IRF3 CA10 TBC1D17 KRT1 EPHA1 CPNE1 SDC4 GPC5 EGFL6 PREP LZIC TINAGL1 P4HB CHST4 IL17RA MCAM SWAP70 ALCAM B3GALT6 KLK11 LRIG1 SFRP1 EPS8L2 AMIGO2 TGFB1 VAT1 CLUL1 PSG1 OPLAH ARHGAP45 LRP11 ASPH TDRKH MCFD2 ADH6 SV2A LYSMD3 VGF MDGA2 IL17RB SELENOP FLII C6 IL22RA2 CLEC4D DCC FGF5 ESYT2 LYZ SDK2 B4GAT1 BANK1 SEZ6L2 CNTNAP2 PDLIM4 GSTA3 GFRA2 ERBB3 UBE2L6 KIR2DL3 LTB PSG9 MGAT4B FABP4 VOPP1 NME4 DNM1 SEC31A CREB3L4 FST LXN FKBP5 AP1G2 SEMA6A NCAM1 IGFBP3 CD4 FGL1 SIGLEC14 FTL AFAP1 IFI16 CFB SELL FMOD PGD TGM4 CXCL5 CACNB3 NT5C SERPINA7 BID SHH GLRX2 ERAP2 THBS4 KHK GOLM1 STXBP1 PARD3 IL16 AMPD3 OPHN1 ALDH5A1 ACOT13 EPHA2 TDP1 SEMA3E NEO1 YWHAB SERPINE1 CD55 DECR2 RETN SLAMF6 MEP1A PLXNA1 LILRA3 NECTIN4 PI3 SPRY2 RNASE4 MATN3 ENTPD6 KLK4 WNT9A TNC VTN APP DDX19B CCND2 PSME2 CEACAM16 SFTPA2 LPO GUK1 ZBTB17 NIT1 ADH4 PIP GXYLT1 PLAT ADD1 TALDO1 TEPSIN BST2 CHST11 IBSP CPE CD300E SNAP29 ITLN1 PLIN3 PCSK2 ACP6 CHCHD6 TRDMT1 FKBP4 TMEM190 COL24A1 CILP2 B4GALT1 GREM2 IL36R ATP6V1G2 IL31RA SLITRK1 XCL1 FNDC1 OLFML3 CXCL6 ITGB6 TNFSF13 RAD23B GFRA1 TMEM132C GLRX5 UROD PDGFRB GALP NAGLU KIR2DL2 CCL2 EDDM3B NTRK2 SLC39A14 TEF CFHR2 PKD2 TTF2 PLEKHA1 CRYBB2 GPC1 UGT1A6 SPINK5 KIT CD300C TIRAP RSPO4 ELMO1 PPIE BMP6 TFPI2 SEPTIN8 EDN1 METAP2 THG1L ANXA2 BACH1 TAGLN2 HIBCH LRRC37A2 FAM20A CRADD PTGR3 PRSS27 SFRP4 F2 CTSV TRIL CA4 NOTCH1 AHCY TMED8 CLEC1A CAPG LAIR1 RNASE2 IDO1 GREM1 OVCA2 VSIR IPCEF1 SIGLEC5 CD38 CTSF GM2A LILRB5 FGFR4 POMC EGFL7 CSPG4 FXN MINDY1 SORCS1 XCL2 MAPRE1 F12 HJV ASGR1 XXYLT1 TNFSF14 FABP3 KIR3DL1 ECHS1 SERPINB6 LAT TWSG1 TMEM25 CA13 COCH CRNN MVD CD68 PLXNA4 WWOX PDCD6IP DARS1 OLFM1 VAV3 HSD17B14 FCRL1 IDH1 PHPT1 CDH15 BPIFA2 ADGRF5 CACNA2D3 B4GALT6 GDF15 BMPER ALDH3A1 PTPRF NELL1 PYY AKR1B1 NTN1 SF3B4 BTNL9 DAG1 ARL3 CEL IL22RA1 FGFR2 ACADSB LTA4H PSRC1 TMEM9 PLXNB3 IL10RB SHANK3 CD300LG NLGN1 CRYM FCER1A WASF1 ITIH1 DTYMK CALCOCO1 ITGB5 TGFB2 PPA2 INSR STX16 S100A16 CCDC134 C1orf116 MAPKAPK2 SEMA6B CNRIP1 FSTL1 FHIT FOLR3 VWC2L MANSC4 PRELP CD300LF SCARF1 SIGLEC8 HK2 PCBP2 SCPEP1 CCS TGOLN2 RMDN1 LEPR MAPRE2 EPGN SCG3 LGALS3 LRP8 CRISPLD2 NUDT1 ADAMTS5 GFRA3 RNF43 LPCAT2 COLEC11 EFHD1 ABL1 MECR CGA ADGRE5 DBNL LTBP2 EGF TREML1 CNTN3 LYPD3 IL7R ACY3 FGF2 SPRR3 ASPN MMP10 CD101 RIPK2 AP3B1 CCL23 KRT18 C1QTNF5 RFK MMP12 LY96 SDF2 CRIPTO GALNT2 IGFALS COL3A1 HEXIM1 MRC2 MANSC1 PSTPIP2 GCNT1 NOS1 HBEGF NEK7 PCOLCE2 RECQL EGLN1 SLIT2 NCF1 RILPL2 GPIHBP1 TBCC CBLIF CD276 ADAM23 HRG LDLR FTCD HEG1 ART3 PIBF1 BTN1A1 CNTFR DEFB4A HMCN2 SOD3 GRHPR FAM20B IDS FLT4 CCL4 BAMBI THTPA CHRDL1 DOC2B EVI5 UNC5D PDE4A EPB41 PGLYRP3 PRKCSH TPM4 CXCL12 HBZ MAPK3 ADGRE2 IGSF3 COLEC12 RWDD1 GLIPR2 KAZALD1 LHB KLK13 HMG20B C1RL MMP13 EPHA4 RPA2 SPINK7 PCSK1N

Column: DataSheet2.xlsx-Sheet5-Table_S4_All_results_of_Mendelian_randomization_for_breast_cancer_risk
Genes (12): ASIP PARK7 TLR1 TNXB CPNE1 CGA TNFRSF9 DNPH1 RIGI BTN2A1 CASP8 ULK3
